Paper: PMC5227331
Gene lists read by software from the paper's tables and supplementary files (Rummagene). Names were converted to human gene symbols, whatever the organism studied; row order is not kept.

Column: ncomms13671-s4.xlsx-Sheet1-Unnamed_3
Caption: Supplementary Data 34,979 significantly differentially methylated probes (q < 0.05, |log2 beta FC| > 0.1; CNA fraction < 0.1) between BRCA2-mutant and sporadic PCa. A linear model was used to assess significant differential methylation patterns. β-FC represents the log2 fold change of the β-values between the two patient groups. P-values were multiple-testing adjusted with False Discovery Rate (FDR) algorithm
Genes (1543): ABCA13, ABCA8, ABCC12, ABHD13, ABHD17C, ABHD5, ABLIM3, ABTB3, ACACB, ACCSL, ACE2, ACER1, ACER3, ACSM1, ACSS3, ACTL6B, ACTN2, ACTR10, ACTR3, ACTR6, ACVR2A, ACY3, ADAD1, ADAMTS10, ADAMTS12, ADAMTS17, ADAMTS19, ADAMTS5, ADARB2, ADGB, ADGRD1, ADGRF1, ADGRL2, AFDN, AFG2A, AHRR, AHSP, AK1, AK3, AKR1C3, AKR1C4, AKR1E2, AKR7A3, ALB, ALG6, ALK, ALX4, AMDHD1, AMN, AMPD1, AMPD2, ANGPT4, ANK2, ANK3, ANKDD1A, ANKIB1, ANKRD10, ANKRD33B, ANKS1A, ANKS1B, ANKS4B, ANO10, ANTXR2, ANXA3, ANXA4, AOX1, AP3B2, AP4E1, APBA1, APBB1IP, APEH, AQP11, AQR, ARAP2, ARG1, ARHGAP15, ARHGAP18, ARHGAP20, ARHGEF12, ARHGEF6, ARHGEF9, ARID2, ARID5B, ARL9, ARMH4, ARPP21, ASB11, ASB12, ASB18, ASCL3, ASH1L, ASPNAT, ASPRV1, ASXL2, ATF2, ATF3, ATF6, ATOH1, ATP10A, ATP8A2, ATP8B4, ATRNL1, ATXN7L2, AWAT1, B3GNT2, B3GNT3, B9D2, BARHL1, BARX2, BASP1, BAZ2B, BBS1, BCAS1, BCL2L10, BCL7C, BCL9, BCL9L, BDH2, BEND2, BET1, BICC1, BIRC2, BLMH, BMERB1, BMP10, BMP15, BMP2, BMP6, BNC1, BPIFB1, BST1, BTBD7, BTNL9, C10orf90, C12orf76, C14orf39, C1QL2, C1QTNF7, C1QTNF9, C1orf162, C1orf53, C22orf23, C2CD4A, C2orf69, C2orf72, C2orf76, C4orf50, C6orf89, C8A, CABCOCO1, CABIN1, CABS1, CACHD1, CACNG7, CAMSAP2, CAMTA1, CAPN1, CAPN6, CAPN7, CAPN8, CARS2, CATSPERG, CBX4, CCDC12, CCDC14, CCDC141, CCDC144A, CCDC150, CCDC152, CCDC160, CCDC163, CCDC170, CCDC172, CCDC175, CCDC18, CCDC181, CCDC190, CCDC3, CCDC60, CCDC85A, CCDC85C, CCDC88C, CCN2, CCNJL, CCSER1, CCT4, CD160, CD1D, CD2, CD2AP, CD300E, CD302, CD40LG, CD48, CD6, CDC73, CDCP2, CDH10, CDH12, CDH22, CDH6, CDH9, CDIN1, CDK15, CDKAL1, CDX2, CDYL, CELSR2, CELSR3, CENATAC, CENPF, CENPI, CENPQ, CEP128, CEP135, CEP15, CEP41, CEP44, CEP76, CERK, CERS4, CERS6, CFAP141, CFAP251, CFAP299, CFAP300, CFAP36, CFAP47, CFAP73, CFHR5, CFI, CHCHD10, CHCHD3, CHD1L, CHODL, CHRM3, CHRM4, CIITA, CIT, CKB, CLASP2, CLCN4, CLEC11A, CLEC16A, CLEC4G, CLIC4, CLMN, CLRN3, CLTC, CLTRN, CLYBL, CMBL, CNBD2, CNN3, CNOT10, CNOT2, CNTN4, COA1, COA7, COL1A1, COL23A1, COL3A1, COL4A1, COL9A2, COLGALT2, COMMD3, COPS9, COQ2, CORO1C, COX7B2, CPEB1, CPEB4, CPLANE1, CPSF2, CPXM1, CR1L, CRCT1, CRIM1, CROCC, CRYBA4, CRYBB3, CRYM, CSMD2, CSRNP1, CTSG, CTSS, CUL3, CXCL12, CXCL13, CXXC5, CYBB, CYP1B1, CYP4F22, CYSLTR1, DAAM1, DBT, DCAF10, DCAF12L1, DCPH1, DCPS, DDIAS, DDIT4L, DDX10, DDX3X, DDX53, DEFB113, DEFB123, DENND4C, DENND5B, DEUP1, DGKI, DGKK, DHRS11, DHX15, DIP2C, DIPK1A, DKK1, DKK2, DLG2, DLK1, DMC1, DMRTA2, DMXL2, DNAH10, DNAH11, DNAH17, DNAH5, DNAH8, DNAJB1, DNAJB13, DNAJC14, DNAJC5, DOCK10, DOCK11, DOCK2, DOK5, DONSON, DPF3, DPH6, DPP10, DPY19L2, DPYD, DRC11, DSCAML1, DUSP22, DUXA, DYNLRB1, DYNLT3, EBF1, ECH1, EDA2R, EDIL3, EFCAB11, EFCAB7, EFHC2, EGFL8, EIF1AY, EIF2AK4, EIF3M, EIF5B, ELAPOR1, ELAVL2, ELAVL4, ELL3, ELOVL5, EMC4, EMSY, EN1, ENPP6, ENTPD3, EP400, EPB41L3, EPC1, EPC2, EPHA10, EPHA4, EPN3, ERC2, ERCC6L2, ERI3, ERMAP, ERN2, ESCO1, ESR1, ESX1, ETS1, EXOC2, EXOC4, EXOC5, EXOC6B, EYA3, EYS, F3, FABP1, FABP6, FADS1, FAF1, FAM107B, FAM110D, FAM117B, FAM161B, FAM184B, FAM24A, FAM47A, FAM8A1, FAM9C, FANCC, FAP, FARS2, FAT2, FAT3, FAT4, FBLN5, FBXL7, FBXO27, FBXO48, FBXO8, FBXW7, FCER2, FDX1, FEM1A, FEV, FGD3, FGF3, FGF9, FHAD1, FIGN, FLOT1, FMN1, FMNL2, FNDC7, FOXB1, FOXF2, FOXI2, FOXJ3, FOXN2, FOXR2, FPR2, FRMD4A, FRYL, FSD1L, FSIP1, FUZ, GAB4, GABRA4, GABRE, GABRG3, GADD45A, GAL, GALM, GALNT12, GALNT7, GALNTL6, GATAD1, GDF11, GDF7, GFOD1, GJA5, GJA9, GLB1L3, GLCE, GLDN, GLI2, GLIPR1L1, GLIS1, GLIS3, GLP1R, GLT1D1, GLUD2, GLYATL2, GLYATL3, GMCL1, GMDS, GMNN, GMPR, GNAI3, GNAQ, GNB2, GNB5, GNG12, GNGT1, GNL1, GNPNAT1, GOLGA8B, GPA33, GPANK1, GPATCH1, GPATCH2, GPBP1L1, GPC4, GPKOW, GPR12, GPR137B, GPR137C, GPR176, GPR39, GPR83, GPR88, GPRIN1, GPRIN3, GPX6, GRAMD2A, GREM1, GRIK3, GRIN2C, GRIP1, GRK2, GRM6, GRPEL2, GRPR, GRXCR1, GRXCR2, GSDMA, GSS, GSX1, GTF2F1, GULP1, GZMH, H1-5, H1-7, H2BC3, H2BC5, H3-3B, H4C11, H4C6, HADH, HAND2, HAPLN1, HCN1, HDAC4, HECW1, HEPHL1, HERC1, HERC2, HES2, HFM1, HGFAC, HINT3, HIVEP1, HIVEP2, HJURP, HK2, HLA-A, HLA-C, HLA-DPB1, HLA-DQB2, HLA-DRB5, HMCN1, HMG20A, HOXB2, HOXB3, HOXC12, HOXC13, HOXC8, HOXD10, HOXD3, HPX, HS3ST4, HSPB6, HTN3, HTR2C, HTRA1, HUWE1, IBSP, ICA1L, ID2, IER3, IER5L, IFIH1, IFNG, IFT38, IGF1R, IGF2R, IGFBP5, IGFBP7, IGFBPL1, IGFL2, IL12RB2, IL18R1, IL1RAPL1, IL21, IL2RG, IL36R, IL5, ILKAP, INHBB, INSM1, INTS6L, INTS7, INTU, IPO7, IQSEC1, IRAK2, IRF4, IRS1, IRS2, IRS4, IRX4, ITGA1, ITGA2, ITGA4, ITGB7, ITGBL1, ITIH1, ITIH6, ITK, ITPKB, IVL, JAM2, JARID2, JMJD1C, KANSL1L, KATNIP, KBTBD8, KCNH3, KCNH5, KCNH8, KCNJ3, KCNJ5, KCNK12, KCNK3, KCNK6, KCTD2, KCTD3, KDR, KIAA1586, KIAA1755, KIF14, KIF21A, KIF5C, KIFC1, KLF11, KLF13, KLF14, KLF17, KLHDC1, KLHL15, KLHL29, KLHL41, KRR1, KRT2, KRT23, KRT27, KRT28, KRT38, KRT40, KRT74, KRT76, KRT77, KRTAP15-1, KRTAP3-2, KRTAP4-7, KSR2, L3MBTL4, LAMTOR5, LAPTM5, LARGE2, LARS2, LBX2, LCE1E, LCE2B, LCE2D, LCORL, LDLRAD2, LEAP2, LENG8, LGALS13, LGALS3, LGALSL, LGI4, LGR5, LHFPL1, LHFPL4, LHX2, LHX4, LIN28A, LINGO2, LMBR1, LMCD1, LMOD1, LMX1A, LONP2, LPAR4, LPCAT1, LRCH2, LRFN5, LRIG1, LRP2, LRP4, LRP5, LRRC1, LRRC3, LRRC37B, LRRC39, LRRC43, LRRC49, LRRC4C, LRRC55, LRRC66, LRRC8C, LRRK1, LRRTM4, LSG1, LTBP2, LTV1, LUZP4, LY6G5C, LY9, LYG2, LYPD5, LYPD6, LYPLA1, LYPLAL1, LYRM9, LYSMD4, LYST, MAB21L3, MAGEB10, MAGEB18, MAGEB6, MAGED1, MAGEL2, MAK, MAML2, MAN1C1, MANBA, MAP2K6, MAP3K12, MAP7, MAP7D3, MAPRE3, MARK1, MAST1, MBD5, MBL2, MBTPS2, MC2R, MC5R, MCM5, MDC1, MDGA1, MED13L, MED6, MED9, MEIS1, MEPE, METAP2, MFF, MGMT, MGST2, MIA3, MICAL2, MICALL1, MICOS10, MICU2, MIP, MIPEP, MIS18BP1, MKX, MLLT1, MLLT11, MLLT3, MMP13, MMP19, MMP21, MOB1B, MOB3B, MOBP, MOGAT2, MOSMO, MOSPD1, MOXD1, MPC1, MPP4, MPPED2, MRC2, MRGPRE, MRPL30, MRPS18B, MRPS9, MRTFB, MS4A4A, MS4A5, MSANTD2, MST1R, MSX2, MTA2, MTCL3, MTHFD1, MTHFD2L, MTM1, MTMR12, MTMR6, MTMR8, MTOR, MTUS2, MUL1, MVB12A, MXI1, MXRA5, MYEF2, MYH7B, MYL6B, MYLK4, MYO16, MYO1D, MYO3A, MYO5C, MYO9A, MYOG, N4BP1, NAA11, NAV3, NBEAL1, NCOA5, NCR3LG1, NDP, NDST3, NDUFAB1, NDUFC2, NEBL, NEDD9, NEIL3, NEK7, NELFA, NEURL1B, NEUROD1, NFATC4, NFIL3, NFIX, NGF, NHSL1, NIBAN1, NISCH, NKAIN2, NKX1-2, NKX6-1, NLGN4Y, NLK, NLRP5, NLRP9, NMBR, NMNAT2, NOL10, NOL11, NOTO, NPAS4, NPHP4, NPR3, NPVF, NPY2R, NR1H4, NRG4, NRIP3, NRN1, NSG2, NTM, NTN4, NTNG2, NTPCR, NUAK2, NUCKS1, NUDT11, NUP37, NUP42, NWD1, NXF3, NXPH1, NYX, OBSCN, OCA2, OCEL1, OLFM2, OLFML2B, OLFML3, OLIG3, OPCML, OPN5, OR10A5, OR10G3, OR10W1, OR11A1, OR12D2, OR13H1, OR14A16, OR14C36, OR2B2, OR2D3, OR2G3, OR2G6, OR2H1, OR2J2, OR2T1, OR2T33, OR2T8, OR2W1, OR4C15, OR4D10, OR51A2, OR51E2, OR52A1, OR52D1, OR52E8, OR52H1, OR52K1, OR52M1, OR5B12, OR5B3, OR5I1, OR5V1, OR6C68, OR6C70, OR6C75, OR6C76, OR6F1, OR6K3, OR7A10, OR8D1, OR8D2, OR9G4, OR9Q1, OR9Q2, OSBP, OSBPL10, OSGEP, OSTC, OTUD7A, OTUD7B, OTX1, OTX2, OVCH2, PABPC5, PACSIN1, PAGE3, PAH, PAK1IP1, PANX1, PAQR5, PARD3, PARG, PARP8, PARVB, PATE3, PATJ, PAX6, PAX9, PBDC1, PBX1, PBX2, PCDH18, PCDHB14, PCDHB2, PCDHB3, PCDHB5, PCDHB7, PCK1, PCNX1, PCNX4, PCSK1N, PCSK2, PCYT1A, PDE3B, PDE7B, PDIA6, PDK4, PDX1, PDXK, PDZD2, PDZD8, PDZRN4, PELI1, PELI2, PER3, PEX11G, PEX14, PEX7, PFKFB1, PGAM2, PGCKA1, PGLS, PGM1, PGR, PHACTR1, PHOX2B, PI4KA, PIEZO2, PIGT, PIP4K2A, PIWIL1, PIWIL3, PKD2, PLAC8L1, PLCXD3, PLCZ1, PLD5, PLEK, PLEKHA7, PLEKHM3, PLEKHO1, PLET1, PLK4, PLXDC2, PLXNA2, PNKP, PNPLA8, POLD1, POLR1D, POLR2F, POLR3F, PON3, POTEF, POU2F1, POU3F3, POU4F2, PPARGC1A, PPBP, PPFIA1, PPFIA2, PPFIA3, PPM1A, PPM1D, PPM1E, PPM1F, PPM1H, PPP1R10, PPP4R3A, PRDM11, PRDM12, PRDM5, PRDM8, PRICKLE2, PRIM2, PRKAR2B, PRKCG, PRKD3, PRKX, PRLHR, PRLR, PROSER2, PRPF40A, PRR30, PRRC2A, PRRC2C, PRRG2, PRSS3, PRSS48, PRSS50, PRTFDC1, PSMB4, PSMB7, PSMC1, PSORS1C1, PSTK, PTCD3, PTCHD1, PTGDR, PTGS2, PTN, PTOV1, PTPN14, PTPN23, PTPN9, PTPRG, PXK, QRFPR, RAB11FIP2, RAB11FIP4, RAB12, RAB20, RAB27A, RAB32, RAB33A, RAB39B, RAB40A, RAB9B, RABGAP1L, RAD18, RAI1, RALGAPA2, RANBP17, RAPGEF1, RAPGEF5, RARS1, RASAL1, RASAL2, RASGEF1B, RBFOX3, RBM33, RBM44, RBM45, RBM5, RBMS2, RCSD1, RDH5, RFT1, RFTN1, RFX4, RFX8, RGL1, RGS14, RGS17, RGS5, RGS6, RGS7, RHAG, RICTOR, RIF1, RIMBP2, RIMOC1, RLBP1, RMDN2, RMDN3, RMND5A, RNASE11, RNASEH2C, RND3, RNF141, RNF169, RNF17, RNF2, RNF220, RNF44, RNFT1, RORA, RPA3, RPE65, RPL22, RPL36A, RPP21, RPRD2, RPRM, RPS27L, RPS4Y2, RPS6KA2, RPS6KA3, RPS6KA5, RPS9, RPTN, RRP15, RSF1, RSL24D1, RSPO3, RTCB, RTKN2, RTL1, RTL3, RXRB, RYR2, RYR3, S100A7A, SAA2, SACK1B, SALL4, SAP18, SARM1, SASH1, SATB1, SAV1, SBF2, SCAND3, SCARB2, SCFD2, SCGN, SCN10A, SCN8A, SCN9A, SCNN1B, SDHD, SDK1, SELP, SEMA4C, SEMA5A, SEPTIN1, SERPINA7, SESN3, SETD1B, SETD5, SEZ6L, SFSWAP, SGCB, SGCG, SGIP1, SGMS1, SH2D3A, SH3GL2, SH3KBP1, SHANK2, SHC3, SHD, SHISA3, SHROOM3, SIAE, SIK1, SIK3, SKIDA1, SLAMF7, SLC15A4, SLC16A4, SLC17A4, SLC18A2, SLC18B1, SLC19A3, SLC1A2, SLC20A1, SLC22A25, SLC24A1, SLC24A2, SLC25A41, SLC25A53, SLC28A2, SLC29A2, SLC2A13, SLC30A9, SLC32A1, SLC35D1, SLC36A2, SLC36A4, SLC37A1, SLC38A12, SLC41A2, SLC47A1, SLC51B, SLC5A7, SLC60A1, SLC6A1, SLC6A13, SLC6A14, SLC7A11, SLC9A3, SLC9B2, SLC9C2, SLFN12, SLIT3, SLITRK4, SLN, SMARCC1, SMARCE1, SMCO1, SMS, SMYD1, SNED1, SNF8, SNORC, SNRPE, SNTG2, SNX13, SNX27, SOD3, SORT1, SOS1, SOX13, SOX17, SOX9, SP9, SPATA31E1, SPATA31F1, SPATA6, SPATA6L, SPINK1, SPINK13, SPINK14, SPRED1, SPSB1, SPTBN2, SRARP, SRBD1, SRD5A2, SRGAP1, SSBP2, SSC5D, SSH2, SSTR1, STAC, STAM, STARD7, STC2, STIM1, STK33, STOX2, STPG1, STS, STT3B, STX3, STXBP6, SUCLG2, SULT1B1, SULT1E1, SULT4A1, SULT6B1, SUSD4, SUV39H2, SVEP1, SWAP70, SYCP1, SYCP2L, SYNGAP1, SYNJ2, SYNJ2BP, SYT10, SYT5, TAAR1, TAC3, TAFA2, TAL1, TANC2, TASL, TASOR, TBC1D1, TBC1D8, TBPL2, TBX15, TBX21, TCEAL2, TCERG1L, TCF15, TCF21, TCF7L1, TCHH, TCHHL1, TDRD5, TEAD1, TEAD3, TEC, TECPR2, TEKTL1, TENM2, TENM4, TENT5D, TET3, TEX2, TFAP2A, TFAP2B, TFAP2D, TFDP3, TFPI2, TGFB1, THAP12, THBS1, THNSL2, THSD4, TIGD1, TIMELESS, TIMP2, TKTL2, TLCD4, TLDC2, TLN2, TLR6, TLX2, TM2D1, TMCO5A, TMEFF1, TMEM117, TMEM126B, TMEM127, TMEM131, TMEM132C, TMEM132D, TMEM144, TMEM167B, TMEM170B, TMEM182, TMEM184C, TMEM233, TMEM234, TMEM26, TMEM260, TMEM266, TMEM35A, TMEM62, TMEM97, TMLHE, TMOD3, TMPRSS11D, TMPRSS11E, TMPRSS11F, TMTC2, TMX4, TNFRSF1B, TNFSF18, TNFSF4, TNIP1, TNR, TNRC6A, TNXB, TOM1L1, TOP1, TOPAZ1, TPH2, TPST1, TRAK1, TRAM2, TRANK1, TRAPPC12, TREH, TRHDE, TRIM22, TRIM26, TRIM27, TRIM38, TRIM68, TRIM71, TRIO, TRIT1, TRMT13, TRMT1L, TRMT61A, TRPC3, TRPC6, TRPM4, TRPM7, TSBP1, TSLIG2, TSPAN1, TSPAN2, TSPAN5, TTBK1, TTC21B, TTC29, TTC39A, TTC4, TTLL8, TUBB2B, TUBD1, TUBGCP3, TULP2, TUT1, TWIST1, TXNRD1, UBD, UBE2E2, UBR2, UBR4, UBTD2, UCK2, UGDH, UNC13C, UPK1A, USH1G, USP24, USP25, USP26, USP30, USP32, USP49, USP50, UST, UTRN, UVRAG, VAMP3, VANGL2, VARS1, VAX1, VAX2, VEGFC, VGLL1, VGLL4, VILL, VIPR1, VIT, VN1R1, VNN1, VPS52, VRK1, VSTM2B, VTA1, VWA2, VWA3B, VWC2, WASF2, WASHC4, WDFY4, WDPCP, WDR11, WDR19, WDR20, WDR37, WDR64, WDR72, WDR88, WIF1, WIPF1, WIPI1, WNK4, WNT10A, WNT7A, WWC2, XCL1, XCL2, XKRX, XRCC5, YAF2, YOD1, YY1, ZAR1, ZBED8, ZC3H15, ZC3HC1, ZCCHC4, ZCCHC7, ZDBF2, ZDHHC11, ZDHHC20, ZFP2, ZFP42, ZFP62, ZFP64, ZFYVE21, ZFYVE26, ZGRF1, ZKSCAN8, ZMYM4, ZNF154, ZNF235, ZNF300, ZNF311, ZNF382, ZNF449, ZNF470, ZNF528, ZNF536, ZNF541, ZNF560, ZNF561, ZNF574, ZNF615, ZNF630, ZNF684, ZNF697, ZNF732, ZNF738, ZNF75D, ZNF81, ZNF814, ZNF816, ZNF829, ZNF90, ZNHIT3, ZP1, ZSCAN23, ZSWIM5, ZXDB, ZYG11A

Column: ncomms13671-s3.xlsx-Sheet1-Unnamed_1
Caption: Supplementary Data 2List of genes within mega-basepair bins that have significant differentially abundant genomic rearrangements between the BRCA2-mutant (n = 12) and sporadic PCa (n = 200) as calculated using a difference in proportions test and corrected using FDR
Genes (195): ABHD16A, AIF1, ALOX15, ANKFY1, AP2A2, APOM, ARRB2, ATP6V1G2, BAG6, BCAP29, BRSK2, C17orf107, C2, C4A, C5orf58, C6orf15, C6orf47, CAMTA2, CBLL1, CCHCR1, CDSN, CFB, CHRNE, CLIC1, CLK4, COG5, COL23A1, CSNK2B, CTSD, CXCL16, CYB5D2, DDAH2, DDX39B, DLD, DOCK2, DUS4L, DUSP8, DXO, EHMT2, ENO3, FOXI1, GABBR1, GABRP, GGT6, GLTPD2, GMCL2, GP1BA, GPANK1, GPR22, GPR37, GPX5, GPX6, GRM6, GRM7, GTPBP6, HBP1, HFE, HLA-A, HLA-B, HLA-C, HLA-F, HLA-G, HNRNPAB, HSPA1A, HSPA1B, HSPA1L, IFITM10, INCA1, KCNIP1, KCNMB1, KIF1C, KRTAP5-1, KRTAP5-2, KRTAP5-3, KRTAP5-4, KRTAP5-5, KRTAP5-6, LAMB1, LCP2, LSM2, LSP1, LST1, LTA, LTB, LY6G5B, LY6G5C, LY6G6C, LY6G6D, LY6G6F, MAS1L, MCCD1, MED11, MICA, MICB, MINK1, MOB2, MOG, MPIG6B, MRPL23, MSH5, MUC2, MUC22, MUC5AC, MUC5B, MUC6, MYBBP1A, N4BP3, NCR3, NELFE, NEU1, NFKBIL1, NHP2, NKAPL, OR10C1, OR11A1, OR12D1, OR12D2, OR12D3, OR14J1, OR2B3, OR2B8, OR2H1, OR2H2, OR2I1, OR2J1, OR2J2, OR2J3, OR2W1, OR5V1, PELP1, PFN1, PGBD1, PHYKPL, PLCXD1, PLD2, POT1, POU5F1, PPP2R3B, PRKAR2B, PRR33, PRRC2A, PSG1, PSMB6, PSORS1C1, PSORS1C2, RANBP17, RMND5B, RNF167, SAPCD1, SCAND3, SHOX, SKIC2, SLC25A11, SLC26A3, SLC26A4, SLC44A4, SMTNL2, SPAG7, SPNS2, SPNS3, SSU72L6, SYT8, TCF19, TM4SF5, TMEM229A, TNF, TNNI2, TNNT3, TOLLIP, TRIM27, UBD, UBE2G1, VARS1, VMO1, VWA7, WHR1, ZBTB12, ZFP2, ZFP57, ZKSCAN3, ZKSCAN4, ZKSCAN8, ZMYND15, ZNF165, ZNF311, ZNF354A, ZNF354B, ZNF454, ZSCAN12, ZSCAN16, ZSCAN23, ZSCAN26, ZSCAN31, ZSCAN9, ZZEF1

Column: ncomms13671-s5.xlsx-Sheet1-Unnamed_1
Caption: Supplementary Data 4Genes on chromosome 3 that are amplified at higher frequencies in BRCA2-mutant vs. sporadic PCa. Two-sided proportion tests were performed per gene and p-values were adjusted with FDR to account for multiple testing
Genes (543): A4GNT, AADAC, AADACL2, ABCC5, ABCF3, ABHD10, ABI3BP, ABTB1, ACAD11, ACAD9, ACAP2, ACP3, ACTL6A, ACTRT3, ADCY5, ADGRG7, ADIPOQ, ADPRH, AGTR1, AHSG, ALCAM, ALDH1L1, ALG1L2, ALG3, AMOTL2, ANAPC13, ANKUB1, AP2M1, APOD, ARGFX, ARHGAP31, ARHGEF26, ARL13B, ARL14, ARL6, ARMC8, ASTE1, ATG3, ATP11B, ATP13A3, ATP13A4, ATP13A5, ATP1B3, ATP2C1, ATP6V1A, ATR, B3GALNT1, B3GNT5, B4GALT4, BBX, BCHE, BCL6, BDH1, BFSP2, BOC, BTLA, C3orf22, C3orf52, C3orf70, C3orf80, CAMK2N2, CASR, CBLB, CCDC14, CCDC191, CCDC39, CCDC50, CCDC54, CCDC80, CCNL1, CD200, CD200R1, CD200R1L, CD47, CD80, CD86, CD96, CDV3, CEP19, CEP63, CEP70, CEP97, CFAP100, CFAP44, CFAP91, CFAP92, CHCHD6, CHRD, CHST13, CHST2, CIP2A, CLCN2, CLDN1, CLDN11, CLDN16, CLDN18, CLDND1, CLRN1, CLSTN2, CMSS1, CNBP, COL6A5, COL6A6, COL8A1, COMMD2, COPB2, COPG1, COX17, CP, CPA3, CPB1, CPN2, CPNE4, CPOX, CRYBG3, CRYGS, CSTA, DBR1, DCBLD2, DCUN1D1, DGKG, DHFR2, DHX36, DIPK2A, DLG1, DNAJB11, DNAJB8, DNAJC13, DNAJC19, DPPA2, DPPA4, DRC9, DRD3, DTX3L, DVL3, DYNLT2B, DZIP1L, DZIP3, EAF2, ECE2, ECT2, EEFSEC, EFCAB12, EFCC1, EHHADH, EIF2A, EIF2B5, EIF4A2, EIF4G1, EIF5A2, EPHA6, EPHB1, EPHB3, ERICH6, ESYT3, ETV5, FAIM, FAM131A, FAM162A, FAM43A, FBXO40, FBXO45, FETUB, FGF12, FILIP1L, FNDC3B, FOXL2, FOXL2NB, FSTL1, FXR1, FYTTD1, GABRR3, GAP43, GATA2, GCSAM, GFM1, GHSR, GK5, GMNC, GMPS, GNB4, GOLGB1, GOLIM4, GP5, GP9, GPR149, GPR15, GPR156, GPR160, GPR171, GPR87, GRAMD1C, GRK7, GSK3B, GTF2E1, GTPBP8, GUCA1C, GYG1, H1-10, H1-8, HACD2, HCLS1, HEG1, HES1, HGD, HHLA2, HLTF, HMCES, HPS3, HRG, HSPBAP1, HTR3C, HTR3D, HTR3E, IFT122, IFT57, IFT80, IGF2BP2, IGSF10, IGSF11, IL12A, IL1RAP, IL20RB, ILDR1, IMPG2, IQCB1, IQCJ, IQCJ-SCHIP1, ISY1, ISY1-RAB43, ITGB5, KALRN, KBTBD12, KCNAB1, KCNMB2, KCNMB3, KLF15, KLHL24, KLHL6, KNG1, KPNA1, KPNA4, KY, LAMP3, LEKR1, LIPH, LMLN, LNP1, LPP, LRCH3, LRRC15, LRRC31, LRRC34, LRRC58, LRRIQ4, LSAMP, LSG1, LXN, MAGEF1, MAP3K13, MAP6D1, MASP1, MB21D2, MBD4, MBNL1, MCCC1, MCF2L2, MCM2, MECOM, MED12L, MELTF, MFN1, MFSD1, MGLL, MISO1, MIX23, MLF1, MME, MORC1, MRAS, MRPL3, MRPL47, MRPS22, MSL2, MUC13, MUC20, MUC4, MYH15, MYLK, MYNN, NAA50, NAALADL2, NCBP2, NCEH1, NCK1, NDUFB4, NDUFB5, NECTIN3, NEK11, NFKBIZ, NIT2, NLGN1, NMD3, NME9, NMNAT3, NPHP3, NR1I2, NRROS, NSUN3, NUDT16, NXPE3, OPA1, OR5AC2, OR5H1, OR5H14, OR5H15, OR5H2, OR5H6, OR5K1, OR5K2, OR5K3, OR5K4, OSBPL11, OSTN, OTOL1, P2RY1, P2RY12, P2RY13, P2RY14, P3H2, PAK2, PAQR9, PARL, PARP14, PARP15, PARP9, PASD1, PCCB, PCNP, PCOLCE2, PCYT1A, PDCD10, PDIA5, PEX5L, PFN2, PHC3, PHLDB2, PIGX, PIGZ, PIK3CA, PIK3CB, PIK3R4, PLA1A, PLAAT1, PLCH1, PLCXD2, PLD1, PLOD2, PLS1, PLSCR1, PLSCR2, PLSCR4, PLSCR5, PLXNA1, PLXND1, PODXL2, POGLUT1, POLQ, POLR2H, POPDC2, PPM1L, PPP1R2, PPP2R3A, PRKCI, PROS1, PRR23A, PRR23B, PRR23C, PSMD2, PTX3, PXYLP1, PYDC2, QTRT2, RAB43, RAB6B, RAB7A, RABL3, RAP2B, RARRES1, RASA2, RBP1, RBP2, RETNLB, RFC4, RHO, RIOX2, RMP64, RNF13, RNF168, RNF7, ROPN1, ROPN1B, RPL22L1, RPL24, RPL35A, RPL39L, RPN1, RSRC1, RTP1, RTP2, RTP4, RUBCN, RUVBL1, RYK, SAMD7, SCHIP1, SEC22A, SEC61A1, SEC62, SELENOT, SEMA5B, SENP2, SENP5, SENP7, SERP1, SERPINI1, SERPINI2, SHOX2, SI, SIAH2, SIDT1, SKIL, SLC12A8, SLC15A2, SLC25A36, SLC2A2, SLC33A1, SLC35A5, SLC35G2, SLC41A3, SLC49A4, SLC51A, SLC7A14, SLC9A9, SLC9C1, SLCO2A1, SLITRK3, SMC4, SMCO1, SNX4, SOX14, SOX2, SPATA16, SPICE1, SPSB4, SPTSSB, SRPRB, SSR3, SST, ST3GAL6, ST6GAL1, STAG1, STX19, STXBP5L, SUCNR1, TAGLN3, TBC1D23, TBCCD1, TBL1XR1, TEX55, TF, TFDP2, TFG, TFRC, THPO, TIGIT, TIMMDC1, TIPARP, TM4SF1, TM4SF18, TM4SF19, TM4SF4, TMCC1, TMEM108, TMEM207, TMEM212, TMEM39A, TMEM41A, TMEM44, TMEM45A, TMPRSS7, TNFSF10, TNIK, TNK2, TOMM70, TOPBP1, TP63, TPRA1, TPRG1, TRA2B, TRAT1, TRH, TRIM42, TRIM59, TRMT10C, TRPC1, TSC22D2, TTC14, TXNRD3, U2SURP, UBA5, UBXN7, UMPS, UPK1B, UROC1, USF3, USP13, UTS2B, VEPH1, VPS8, VWA5B2, WDR49, WDR53, WDR5B, WWTR1, XRN1, XXYLT1, YEATS2, ZBBX, ZBED2, ZBTB11, ZBTB20, ZBTB38, ZDHHC19, ZDHHC23, ZIC1, ZIC4, ZMAT3, ZNF148, ZNF639, ZNF80, ZPLD1, ZXDC
